Gene lists read by software from the paper's tables and supplementary files (Rummagene). Names were converted to human gene symbols, whatever the organism studied; row order is not kept.

Genes (14): ACKR2, BAG6, C6orf47, CD1A, CD1C, CD1D, CLIC1, DIO2, DIO3, GPANK1, MAB21L3, MSH5, PRB3, UBA7
Column: bmjopen-2018-023603.nxml--Code
Caption: Trust and the University Hospitals Coventry and Warwickshire NHS Trust. Data saturation was achieved. **Table 1**  Demographic characteristics of the participantsG1G2G3G4G5G6G7R1R2R3R4R5R6R7D1D2D3D4D5D6D7D8

Paper: PMC6252648
